Source: Rummagene, which extracts columns of genes from supplementary tables. Genes are given as human symbols even where the study used another organism, and not in the table's order.

Genes (5): MECP2, NSD1, CDKL5, CASK, SCN1A
Column: pone.0074167.pdf-1-Unnamed_2

Paper: PMC3774667
